Source: Rummagene, which extracts columns of genes from supplementary tables. Genes are given as human symbols even where the study used another organism, and not in the table's order.

Genes (7): FOXM1, PPARA, CCND1, CDK1, ACSL1, CCNB1, ACTB
Column: CPR-9999-e70214-s001.docx-0-Unnamed_0; CPR-59-e70214-s001.docx-0-Unnamed_0

Paper: PMC13325914
